Paper: PMC4875604
Source: Rummagene, which extracts columns of genes from supplementary tables. Genes are given as human symbols even where the study used another organism, and not in the table's order.

Column: 12864_2016_2729_MOESM1_ESM.xls-decbind-gene
Genes (14): APC APLNR CDK6 EPAS1 HBS1L NFKBIL1 NME4 NQO2 PLAT RAD50 RTEL1 SLC47A1 TDO2 VEGFA

Column: 12864_2016_2729_MOESM1_ESM.xls-decbind-TF
Genes (15): CTCF EBF1 ETS1 GABPA GATA2 GATA3 JUN NFIC NR3C1 RELA RXRA SP1 SPI1 USF1 YY1
